Source: Rummagene, which extracts columns of genes from supplementary tables. Genes are given as human symbols even where the study used another organism, and not in the table's order.

Genes (1712): AASDHPPT, ABCA2, ABCA3, ABCA8, ABCB9, ABHD12, ABHD17B, ABI1, ABI2, ABLIM2, ACER3, ACOT7, ACSL1, ACTG1, ACTN1, ADAM10, ADAM23, ADAM32, ADAMTS16, ADAMTS18, ADAMTS19, ADAP1, ADARB2, ADCY2, ADCY9, ADD1, ADD2, ADD3, ADGRB3, ADGRL2, ADGRL3, ADIPOR2, AFDN, AFF3, AGBL4, AGO4, AGPAT4, AGTPBP1, AHCYL1, AHI1, AIF1L, AJAP1, AKT3, ALCAM, ALS2, AMBRA1, AMD1, AMER2, AMFR, AMMECR1, AMN1, AMPH, ANAPC5, ANK2, ANK3, ANKH, ANKIB1, ANKRD24, ANKRD26, ANKRD28, ANKRD30BL, ANKRD33B, ANKRD44, ANKRD7, ANKS1B, ANLN, ANO3, ANO4, AP1S1, AP2M1, AP3B1, AP3B2, APBA2, APBB2, APC, APLP1, APLP2, APMAP, APOD, APOE, APOL2, APOO, APPBP2, APPL2, ARAP2, ARF1, ARF5, ARGLU1, ARHGAP23, ARHGAP24, ARHGAP26, ARHGAP32, ARHGAP44, ARHGAP5, ARHGDIA, ARHGDIG, ARID1B, ARID2, ARID5B, ARK2C, ARL15, ARL6IP5, ARL8A, ARMC2, ARMC9, ARPP19, ARPP21, ARSJ, ASAH1, ASIC2, ASPA, ASTN1, ASXL1, ASXL3, ATE1, ATF7IP, ATF7IP2, ATG2B, ATG4C, ATL2, ATP10B, ATP11A, ATP1A1, ATP1B1, ATP2A2, ATP2B1, ATP2B2, ATP5F1B, ATP5MC2, ATP5MC3, ATP5PB, ATP6AP1, ATP6AP2, ATP6V0B, ATP6V0E2, ATP6V1B2, ATP6V1E1, ATP8A2, ATP8B1, ATRNL1, ATXN1, ATXN7L3B, AUTS2, B2M, B3GAT1, B4GALNT3, B4GAT1, BACH1, BASP1, BAZ2B, BBX, BCAS1, BCL11A, BCL2, BCL6, BCLAF1, BDNF, BEX2, BHLHE40, BICDL1, BICRAL, BIN1, BMAL2, BMPER, BMPR2, BNIP3L, BRAF, BRI3, BRINP1, BRINP2, BRINP3, BSG, BSN, BTBD10, BTBD7, BTBD9, BTF3, BTG1, C10orf90, C12orf76, C18orf32, C1QB, C1QBP, C1orf21, C1orf216, C6orf89, C9orf72, CA10, CA11, CA2, CABP1, CACNA1A, CACNA1B, CACNA1C, CACNA1E, CACNA1I, CACNA2D1, CACNA2D3, CACNB2, CACNB4, CACNG2, CACNG3, CADM2, CADM4, CADPS, CADPS2, CALD1, CALN1, CAMK1D, CAMK2A, CAMK4, CAMKK1, CAMKMT, CAMTA1, CAP2, CAPN7, CAPS2, CAPZB, CARMIL1, CATSPER2, CBLN2, CBR1, CBR4, CC2D1A, CCDC122, CCDC3, CCDC30, CCDC57, CCDC59, CCDC66, CCDC7, CCDC85A, CCDC92, CCP110, CCPG1, CCSAP, CCSER1, CCT4, CD14, CD22, CD46, CD55, CD81, CD9, CD99L2, CDC14B, CDC25B, CDC42, CDC5L, CDH10, CDH11, CDH12, CDH18, CDH19, CDH2, CDH20, CDH22, CDH8, CDK14, CDK18, CDK19, CDK5RAP2, CDKL3, CDKL5, CDR2, CECR2, CELF2, CELF4, CELF5, CEMIP, CEP112, CEP350, CERCAM, CERS6, CES4A, CFAP221, CFAP36, CFAP46, CFL1, CHD5, CHD7, CHL1, CHLSN, CHMP1A, CHMP2B, CHN1, CHRM3, CHSY3, CISD1, CISD2, CIT, CLASP2, CLCN3, CLCN7, CLDND1, CLIC4, CLIP1, CLIP4, CLMN, CLSTN1, CLSTN2, CLTA, CLTC, CLU, CMBL, CMSS1, CNBP, CNDP1, CNKSR2, CNOT2, CNP, CNTN1, CNTN2, CNTN3, CNTN4, CNTNAP2, CNTNAP4, CNTNAP5, COL25A1, COL26A1, COL4A5, COLGALT2, COMT, COPA, COPG1, COPG2, COPRS, COPS7A, CORO1C, COX4I1, COX7A2, CPE, CPEB2, CPM, CPNE4, CPNE8, CPNE9, CPOX, CPQ, CRACD, CRACDL, CRADD, CRBN, CREB5, CREG2, CRIM1, CRLF3, CROCC, CRPPA, CRYAB, CRYBG3, CRYM, CSAD, CSGALNACT1, CSMD1, CSMD2, CSMD3, CSNK1A1, CSRNP3, CSRP1, CST3, CTDSPL, CTNNA1, CTNNA2, CTNNA3, CTNNAL1, CTNND2, CTTN, CTTNBP2, CTXN1, CUL3, CUTA, CUX2, CYC1, CYFIP2, CYLD, CYP7B1, CYRIA, CYTH1, CYTH3, DAAM2, DAB1, DACH1, DAPK1, DBI, DCC, DCHS2, DCLK1, DCLK2, DDAH1, DDR1, DDX10, DDX17, DDX18, DDX24, DDX5, DEK, DENND3, DENND5A, DESI1, DGKB, DGKH, DGKI, DGKZ, DHDDS, DHFR, DIAPH2, DICER1, DIP2A, DIP2B, DIS3L2, DIXDC1, DLC1, DLG2, DLGAP1, DLGAP2, DLGAP3, DLGAP4, DMD, DMTN, DMXL2, DNAAF11, DNAH6, DNAJC10, DNAJC12, DNER, DNM1, DOCK1, DOCK10, DOCK3, DOCK5, DOK6, DOP1A, DOP1B, DPP10, DPP6, DPY19L1, DPY19L2, DPYSL2, DPYSL5, DSCAM, DSE, DTNA, DUSP16, DYNC1I1, DZIP3, ECH1, ECPAS, EEA1, EEF1B2, EEF2, EEIG2, EFHD1, EFNA5, EFR3B, EHBP1, EID1, EIF1, EIF2AK2, EIF4G3, EIF5A, ELAPOR1, ELAPOR2, ELAVL3, ELAVL4, ELF1, ELF2, ELL2, ELMO1, ELOVL5, EMC6, EML6, ENAH, ENC1, ENDOD1, ENOSF1, ENOX1, ENPP2, ENTPD6, ENTREP2, EPB41, EPB41L3, EPB41L4B, EPDR1, EPHA3, EPHA4, EPHA5, EPN2, EPRS1, EPS15, ERBB4, ERBIN, ERC2, ERCC6, ERICH1, ERMN, ESRRG, ETV5, EVA1C, EVI5, EVL, EXOC1, EXOC4, EXOC7, EXT1, FA2H, FAF1, FAM107A, FAM107B, FAM117B, FAM135B, FAM13A, FAM153A, FAM168B, FAM171B, FAM185A, FAM78B, FAM81A, FANCL, FAR1, FARP1, FARS2, FASTKD1, FAT3, FAU, FAXDC2, FBXL17, FBXL20, FBXL5, FBXL7, FBXO17, FBXO27, FBXW7, FCHSD2, FDFT1, FDPS, FERMT2, FEZ1, FGD4, FGF1, FGF12, FGF14, FGFR2, FHL2, FIS1, FKBP5, FLOT1, FLRT2, FMN1, FMN2, FNBP1, FNTA, FOCAD, FOLH1, FOXN2, FOXO1, FOXP1, FOXP2, FRMD4A, FRMD4B, FRMD6, FRMPD4, FRRS1L, FRYL, FSTL4, FTL, FXYD7, FZD3, GAB1, GAB2, GABBR2, GABRA2, GABRB1, GABRB2, GABRB3, GABRG2, GABRG3, GALNT14, GALNT15, GALNT17, GALNT18, GALNT2, GALNTL6, GAP43, GDA, GDAP1, GDI2, GFRA2, GHITM, GLB1L3, GLDN, GLIS1, GLIS3, GLMN, GLRB, GLTP, GLUD1, GLUL, GNA11, GNAI1, GNAQ, GNB5, GNG7, GOLGA7, GOLGA8B, GOT1, GPATCH8, GPBP1, GPC6, GPHN, GPM6A, GPR158, GPR37, GPRC5B, GPSM2, GPX4, GRAMD1B, GRIA1, GRIA2, GRIA3, GRIA4, GRIK1, GRIK2, GRIK5, GRIN1, GRIN2A, GRIN2B, GRIP1, GRK5, GRM1, GRM5, GRM7, GRM8, GRSF1, GSE1, GSG1L, GSN, GSTP1, GUCY1A2, GXYLT2, H3-3B, H4C3, HAPLN2, HAT1, HCN1, HDAC8, HDAC9, HDX, HECTD1, HECW1, HECW2, HERC1, HERC4, HERC6, HHIP, HIBCH, HIP1, HIPK2, HIVEP2, HIVEP3, HK1, HLA-A, HLA-C, HMBOX1, HMGCR, HMGCS1, HMGN3, HNRNPA2B1, HNRNPC, HNRNPDL, HNRNPK, HOMER1, HOPX, HP1BP3, HRH1, HS3ST2, HS3ST4, HS3ST5, HS6ST3, HSD17B4, HSDL2, HSP90AA1, HSP90AB1, HSPA1A, HSPA5, HSPA8, HSPD1, HTR1E, HTRA1, HYCC1, HYDIN, HYOU1, ICA1, ICA1L, IDI1, IDS, IFI16, IFI6, IFIT1, IFITM3, IGSF11, IGSF21, IKZF2, IL1RAPL1, IL1RAPL2, ILK, IMMP2L, INPP4A, INSIG1, IPCEF1, IQCJ-SCHIP1, IQGAP1, IQSEC1, IQSEC3, IRAG2, ISG15, ITCH, ITM2B, ITM2C, ITPR1, ITSN2, IWS1, JAKMIP1, JAM3, JAZF1, JCAD, JMJD1C, JPH4, JUN, KALRN, KANK1, KAT2B, KATNAL1, KATNBL1, KAZN, KCNB1, KCNB2, KCNC2, KCND2, KCND3, KCNH1, KCNH3, KCNH4, KCNH5, KCNH7, KCNH8, KCNIP3, KCNIP4, KCNJ3, KCNJ6, KCNK1, KCNK10, KCNMA1, KCNMB4, KCNQ2, KCNQ3, KCNQ5, KCNV1, KCTD1, KCTD16, KDM6A, KHDRBS2, KHDRBS3, KIAA0319, KIAA0825, KIAA1549, KIAA1549L, KIAA1671, KIDINS220, KIF13A, KIF13B, KIF1B, KIF2A, KIF3A, KIFC2, KIRREL3, KIZ, KLC1, KLF6, KLHL23, KLHL29, KNDC1, KSR2, KTN1, L3MBTL4, LAMP1, LAMP2, LANCL1, LARGE1, LARP4, LARP6, LDB2, LDB3, LDHA, LDHB, LGALS3BP, LGI3, LGMN, LHFPL4, LIFR, LIMCH1, LIN7A, LINC02210-CRHR1, LINGO1, LINGO2, LITAF, LMO3, LMO4, LMTK1, LNPEP, LNX1, LONRF2, LPAR1, LPGAT1, LPIN1, LPP, LRCH3, LRFN2, LRFN5, LRP1, LRP1B, LRP2, LRP2BP, LRP4, LRPAP1, LRRC1, LRRC2, LRRC28, LRRC7, LRRK1, LRRK2, LRRTM3, LRRTM4, LSAMP, LSM14A, LSS, LY6H, LYST, LZTS1, MACF1, MACROD2, MAG, MAGI1, MAGI2, MAGI3, MAL, MAL2, MAML2, MAMLD1, MAN1A1, MAN1A2, MAN1B1, MAN2A1, MAP1A, MAP2, MAP3K13, MAP3K5, MAP4, MAP4K4, MAP4K5, MAP7D1, MAP7D2, MAPK10, MAPK4, MAPK6, MAPK8, MAPK9, MARCHF1, MARCHF4, MARCKSL1, MARK1, MAST1, MAST4, MAT2A, MBD5, MBP, MCAM, MCF2L2, MCTP1, MDGA2, ME3, MED12L, MEF2C, MEGF10, MEIS3, MESD, MEST, METTL15, MFF, MFSD6, MGAT4C, MGAT5B, MGST3, MICAL2, MICU1, MINDY2, MITF, MLIP, MMP16, MMP17, MNAT1, MOAP1, MOBP, MOG, MOK, MOSMO, MPHOSPH9, MPPED2, MPRIP, MRFAP1, MRPS6, MRTFB, MSI2, MSMO1, MSRA, MSRB3, MT-ATP6, MT-CO1, MT-CO2, MT-CO3, MT-CYB, MT-ND1, MT-ND2, MT-ND4, MT-ND5, MT2A, MT3, MTA3, MTDH, MTERF1, MTHFD1L, MTMR1, MTMR12, MTMR3, MTMR6, MTPN, MTUS1, MTUS2, MVB12B, MYH10, MYL12B, MYL6, MYO1E, MYO5A, MYO5C, MYRF, MYRIP, MYSM1, MYT1L, NAA35, NACC2, NAIP, NALF1, NAP1L3, NAP1L4, NAPB, NAV2, NAV3, NBEA, NBEAL1, NCALD, NCAM1, NCKAP5, NCOA2, NCOA6, NCOA7, NDFIP1, NDRG1, NDST3, NEBL, NECTIN3, NEDD4L, NEFL, NEFM, NEGR1, NEK10, NEK7, NELL1, NELL2, NEO1, NETO1, NEURL1, NFASC, NFAT5, NFE2L1, NFE2L2, NFIA, NGEF, NGLY1, NIM1K, NIN, NIPAL2, NIPBL, NIPSNAP2, NKAIN2, NKX6-2, NLGN1, NLGN4X, NLRC5, NLRP1, NMD3, NME7, NMNAT2, NMT2, NNAT, NOL11, NOL4, NPAS2, NPC1, NPM1, NPM2, NPTN, NPY1R, NR2C2, NR3C2, NRCAM, NRDC, NREP, NRG1, NRG3, NRGN, NRSN1, NRXN1, NRXN3, NSF, NTM, NTRK2, NTRK3, NUAK1, NUCB1, NUCKS1, NUCLEOLIN, NUDCD3, NUP214, NWD2, NXPE3, NXPH1, NYAP2, OCA2, OCIAD1, ODF2L, OLFM3, OLIG1, OPALIN, OPCML, OS9, OSBPL10, OSBPL1A, OSBPL6, OSBPL8, OSBPL9, OTOGL, OTUD7B, OXR1, OXSM, P2RX7, P4HB, PACRG, PACS2, PAFAH1B1, PAK1, PAK3, PAK5, PALM2AKAP2, PAPSS2, PARD3, PARD3B, PARK7, PARP1, PARP8, PARP9, PATJ, PBX1, PCDH7, PCDH9, PCED1B, PCGF5, PCLO, PCNX2, PCNX4, PCP4, PCSK2, PCSK6, PCYOX1, PDE10A, PDE1A, PDE4D, PDE4DIP, PDE8A, PDIA3, PDK3, PDK4, PDPK1, PDZD2, PDZRN3, PEX5L, PGAM1, PGBD5, PGM1, PGRMC1, PHACTR1, PHB1, PHC2, PHC3, PHLDB1, PHLPP1, PHTF1, PHYHIP, PI4KA, PIAS2, PICALM, PID1, PIEZO2, PIGU, PIK3C2A, PIK3C2B, PIM3, PINK1, PIP4K2A, PITPNM2, PKD1, PKIA, PKIG, PKM, PKNOX2, PLA2G4C, PLAAT3, PLCB1, PLD1, PLD3, PLEKHA5, PLEKHA6, PLEKHB1, PLEKHG1, PLEKHH1, PLLP, PLP1, PLXNA2, PLXNA4, PMP22, PNMA3, PNMA8A, PNPT1, POLK, POLR2F, POMGNT2, POU2F2, POU6F2, PPA1, PPA2, PPARGC1B, PPFIA2, PPFIA4, PPHLN1, PPIA, PPIB, PPM1B, PPM1E, PPM1K, PPM1L, PPP1R13B, PPP1R14A, PPP1R14C, PPP1R21, PPP1R3F, PPP2R1A, PPP2R2A, PPP2R2B, PPP2R2C, PPP2R3A, PPP3CA, PPP4R2, PPP6R2, PPP6R3, PRB2, PRDM2, PRDX1, PRDX3, PREX1, PRICKLE1, PRICKLE2, PRKAG2, PRKAR1A, PRKAR2B, PRKCA, PRKCB, PRKCE, PRKG1, PRMT2, PRMT8, PROX1, PRUNE2, PRXL2A, PSAP, PSAT1, PSEN1, PSMB5, PSME4, PTBP2, PTBP3, PTCHD4, PTK2, PTK2B, PTMA, PTN, PTPN12, PTPN13, PTPN14, PTPN20, PTPN4, PTPN5, PTPN9, PTPRB, PTPRD, PTPRF, PTPRG, PTPRJ, PTPRK, PTPRN, PTPRN2, PTPRO, PTPRR, PTPRT, PUF60, PWWP2A, PXK, QDPR, QKI, R3HDM1, R3HDM2, RAB11A, RAB11FIP4, RAB1A, RAB27B, RAB30, RAB3C, RAB40B, RAB40C, RABAC1, RABGAP1L, RAC1, RAD51B, RAD9A, RAI1, RALYL, RANBP9, RAP1A, RAP1GAP2, RAP1GDS1, RAP2A, RAPGEF2, RAPGEF4, RAPGEFL1, RAPH1, RARB, RASA2, RASA3, RASAL1, RASAL2, RASGRP3, RASL10A, RASSF2, RBFOX1, RBFOX2, RBFOX3, RBPJ, RCOR3, RDX, REEP2, REEP5, RERE, RETREG1, RETREG2, RFC1, RFTN1, RFTN2, RGS6, RGS7, RHOBTB2, RHOBTB3, RHOU, RIC8B, RICTOR, RIMBP2, RIMS1, RIMS2, RIN2, RMDN1, RNASE1, RNF115, RNF13, RNF150, RNF216, RNF220, RNF24, RNF38, RNH1, ROBO1, ROCK2, RORA, RORB, RPL13, RPL15, RPL19, RPL29, RPL35, RPL41, RPS16, RPS2, RPS27A, RPS6KA3, RPS9, RTCA, RTCB, RTL8C, RTN4R, RTN4RL1, RUNDC3B, RUNX1, RUNX1T1, RXFP1, RYBP, RYR2, S100B, SAMD12, SAMD4B, SAMD5, SARAF, SARM1, SASH1, SAT1, SATB2, SCAF11, SCAI, SCARB2, SCD, SCD5, SCG5, SCN2A, SCN3A, SCN8A, SCP2, SCRN1, SDHA, SEC14L5, SECISBP2, SECISBP2L, SEL1L, SELENOM, SELENOP, SEMA3B, SEMA4D, SEMA6A, SEMA6D, SERF2, SERGEF, SERINC1, SERINC5, SERPINB6, SESN3, SESTD1, SET, SETBP1, SEZ6L2, SGK3, SGSM1, SH3BGRL3, SH3BP5, SH3D19, SH3GL2, SH3PXD2B, SH3RF3, SH3TC2, SHANK1, SHANK2, SHC3, SHISA4, SHISA6, SHISA9, SHPRH, SHROOM4, SHTN1, SIAE, SIDT1, SIPA1L1, SIRT2, SKP1, SLAIN1, SLC12A2, SLC16A7, SLC17A7, SLC1A3, SLC22A10, SLC22A17, SLC22A23, SLC22A9, SLC24A2, SLC25A12, SLC25A13, SLC25A3, SLC25A6, SLC27A4, SLC2A13, SLC35E2B, SLC35F1, SLC35F3, SLC38A1, SLC38A2, SLC38A6, SLC41A3, SLC44A1, SLC44A5, SLC4A10, SLC5A11, SLC6A1, SLC6A15, SLC8A1, SLC9A9, SLF1, SLIT1, SLIT2, SLIT3, SMAD3, SMYD3, SNAP25, SNAP91, SNAPC3, SNCA, SNED1, SNTB2, SNX1, SNX29, SNX6, SOBP, SOD1, SON, SORBS1, SORBS2, SORCS1, SORCS3, SORT1, SOX6, SPAG9, SPARC, SPARCL1, SPATA6, SPATA7, SPATS2, SPG11, SPIDR, SPOCK2, SPOCK3, SPP1, SPPL3, SPRED2, SPTAN1, SPTBN4, SREBF1, SRGAP2B, SRGAP3, SRGN, SRP19, SRP9, SRRM2, SRRM3, SRRM4, SRSF4, SSBP3, SSTR2, ST18, ST6GAL1, ST6GAL2, ST6GALNAC3, ST6GALNAC5, ST7, ST8SIA5, STAMBPL1, STARD13, STAT3, STAU2, STIM1, STK3, STMN2, STMN4, STOML1, STRBP, STRN, STX1A, STXBP1, STXBP3, STXBP5, STXBP5L, SULT1A1, SUMF1, SUN1, SUN2, SUSD1, SUSD4, SV2A, SV2B, SVEP1, SVOP, SYBU, SYN2, SYN3, SYNE1, SYNM, SYNPO2, SYNPR, SYT1, SYT11, SYT14, SYT16, SYT7, SYTL2, TAB2, TAF1D, TAFA1, TAFA2, TALDO1, TANC1, TANC2, TAOK3, TARBP1, TARS3, TASP1, TAX1BP1, TBC1D1, TBC1D12, TBCA, TCAF1, TCERG1L, TCF12, TEAD1, TEF, TENM2, TENM4, TENT2, TERF2IP, TESK2, TET3, TEX264, TF, THRB, TIAM1, TIAM2, TIMP2, TKT, TLE4, TLL1, TLN2, TM7SF2, TMCC3, TMEM108, TMEM117, TMEM132B, TMEM132D, TMEM144, TMEM165, TMEM178B, TMEM179, TMEM230, TMEM232, TMEM35A, TMEM41B, TMEM59, TMEM9B, TMSB4X, TMTC2, TMTC4, TNR, TNRC6A, TOM1L2, TOMM20, TOP6BL, TOX, TPK1, TPPP, TRAF3, TRERF1, TRIM24, TRIM9, TRIO, TRMT9B, TRPC4AP, TRPM2, TRPM3, TRPS1, TRRAP, TSC22D4, TSHZ2, TSHZ3, TSLIG1, TSPAN13, TSPAN7, TTBK2, TTC14, TTC3, TTC39C, TTC8, TTL, TTLL5, TTYH2, TUBA1A, TUBB, TUBB2A, TUBB2B, TUBB4A, TUT4, TVP23A, TXNDC16, TXNRD1, TYW1B, UBA3, UBA52, UBA6, UBB, UBC, UBE2E2, UBE2K, UBE4B, UBL3, UBR2, UEVLD, UFL1, UGT8, ULK4, UNC13C, UNC5D, UNC79, UNC80, UQCRB, UQCRC1, UQCRH, UQCRQ, URI1, USP14, USP25, USP32, USP33, USP43, USP47, USP54, UST, VCP, VDAC2, VDAC3, VMA22, VMP1, VPS13A, VRK2, VSNL1, VSTM2A, VSTM2L, VWA3A, WASF1, WASHC4, WBP2, WDFY2, WDR17, WIPF1, WLS, WNK1, WNK2, WWP1, XKR4, XKR6, XRCC6, XYLT1, YAF2, YLPM1, YWHAB, YWHAE, YWHAQ, ZBED5, ZBTB20, ZBTB46, ZBTB7C, ZC3H12C, ZC3H14, ZDBF2, ZDHHC11B, ZDHHC14, ZDHHC20, ZDHHC21, ZDHHC9, ZEB1, ZFAND3, ZFPM2, ZFR, ZFR2, ZFYVE16, ZFYVE28, ZHX2, ZKSCAN1, ZMAT4, ZMYM4, ZNF100, ZNF146, ZNF207, ZNF280D, ZNF385B, ZNF429, ZNF451, ZNF536, ZNF608, ZNF639, ZNF652, ZNF7, ZNF708, ZNG1F, ZRANB3
Column: Table_1.xlsx-Table_S4-Unnamed_5
Caption: Committee were followed (Dutta et al., 2019). The detailed sample information is provided in **Supplementary Table 1**  Click here for additional data file

Genes (277): ABCA5, ACACA, ACAT2, ACTB, ADARB2, ADD3, ADGRB3, ADK, AEBP2, AGO4, AGTPBP1, ALDH7A1, ALK, ANK2, ANKFN1, ANKIB1, ANKRD28, ANKRD30B, ANKRD36, ANKRD55, ANKS1B, ARHGAP21, ARHGEF12, ARID4A, ASTN2, AUTS2, B2M, BACH2, BCR, BTN3A2, C19orf12, CABP1, CACNA1D, CACNA1E, CACNG8, CADM2, CALY, CAMK2G, CBX7, CCDC59, CCZ1, CD247, CDC27, CDH3, CDKL1, CEP162, CEP192, CEP95, CHRM3, CNKSR2, CNTNAP2, CNTNAP3B, CPOX, CRH, CTNND2, CXCL14, DCUN1D4, DDX5, DENND4A, DLG2, DLGAP1, DNAJC3, DNHD1, DNM3, DPP6, EHMT1, ELAVL2, ELF2, EML5, ENC1, ENOX1, EPHA4, EPN2, ERBB4, ERCC6, ERO1B, ETV5, FAM13A, FMN2, FRY, GABRG3, GAD2, GDAP1, GLMN, GPR75-ASB3, GPT2, GRIP1, GRK3, GRM5, GRM8, GTF2I, HEATR5B, HECTD4, HECW1, HERC2, HERC4, HLA-B, HMGCR, HMGCS1, HMGN3, HSPA12A, HYCC2, IFIT1, IFIT3, IGF1, IGFL4, IL1RAPL1, INTS10, JPH4, KALRN, KCNB1, KCND2, KHDRBS2, KMT2E, KSR2, LGI1, LRP8, LRRC37A2, LRRN2, LRRTM4, LSS, LUC7L3, MACROD2, MAGI2, MAP3K3, MAP4K3, MARK3, MAX, MCF2L2, MDGA2, MDN1, MIPOL1, MON2, MRPS6, MSMO1, MT-CO1, MT-CO2, MT-CO3, MT-ND2, MT-ND4, MT2A, MTERF1, MTUS2, MVD, MYO9A, N4BP2, NAA35, NALF1, NCOA1, NDST3, NDUFAF6, NEGR1, NELL1, NELL2, NMNAT2, NR6A1, NSF, NSG2, NT5C3A, NTM, NXPH1, OGFR, OGT, OLFM3, ORC4, OSBPL1A, PAM, PCDH9, PCMTD1, PCSK2, PDE4B, PDE4D, PDS5A, PDXDC1, PGM2L1, PHTF2, PI4KA, PICALM, PIK3C2A, PKN2, PLEKHA5, PLEKHA6, PNPLA7, PPARGC1A, PPFIA2, PPFIBP1, PPP6R3, PRKCB, PRKG1, PRUNE2, QKI, RAB11A, RAB3A, RBM5, RESF1, RGS6, RICTOR, RND3, RNF144A, ROCK2, RPAP2, RPGR, RPL10, RPS20, RPS6KA5, SAMD5, SCLT1, SCML2, SCN3A, SFPQ, SH3GL3, SIRAL2, SKIC3, SLC12A2, SLC18B1, SLC36A4, SLIT2, SMARCA2, SMCHD1, SORT1, SOX5, SPIN3, SPRED1, SPRED2, SQLE, SREBF2, SS18L1, SST, ST3GAL6, STAT1, STAT2, SUGP2, SUPV3L1, SYN3, TACC1, TAF1D, TBC1D19, TBCD, TCF12, TENM2, TENM3, TERF2IP, TLK1, TMEM179, TMEM41B, TPST1, TRAPPC9, TRIM69, TRPS1, TSEN15, TTC21B, TTC33, TUT4, TXNDC16, UBE2K, UBE4B, UBR2, UBR5, USP24, USP33, VDAC3, VGF, VPS36, VPS50, WDR17, WDR19, WDR37, WWC2, XRN1, YTHDC2, ZC3H14, ZC3H7B, ZDHHC21, ZIM2, ZNF451, ZNF675, ZSCAN18
Column: Table_1.xlsx-Table_S4-Unnamed_9
Caption: Committee were followed (Dutta et al., 2019). The detailed sample information is provided in **Supplementary Table 1**  Click here for additional data file

Genes (1083): AAK1, AATF, ABCA2, ABHD12, ABHD17A, ABHD2, ABHD6, ABL1, ABTB2, ACACA, ACAP2, ACER3, ACSL1, ACSL3, ACSL4, ACTB, ACTG1, ACTN2, ACTN4, ADAM10, ADAM9, ADAMTS18, ADAMTS4, ADAR, ADARB2, ADGRL3, ADNP, AFF1, AGBL1, AGFG1, AGO3, AGTPBP1, AIF1L, AKAP6, ALCAM, AMBRA1, AMD1, AMER2, ANKFY1, ANKH, ANKRD10, ANKRD12, ANKRD17, ANKRD18A, ANKRD28, ANKUB1, AOAH, AP1G1, AP1S2, APBA2, APBB2, APLP1, APOE, APOL2, APOL6, APOO, APP, APPBP2, ARHGAP12, ARHGAP17, ARHGAP21, ARHGAP22, ARHGAP32, ARHGAP35, ARHGAP5, ARHGEF12, ARHGEF2, ARHGEF3, ARHGEF7, ARID1B, ARID4B, ARID5B, ARL15, ARL17B, ARL6IP5, ARMC8, ARMC9, ARNT2, ARPC5, ARSB, ASAP1, ASCC3, ASH1L, ASPHD1, ASXL1, ATF4, ATG7, ATM, ATP10B, ATP11A, ATP1B1, ATP1B3, ATP2A2, ATP2C1, ATP5F1E, ATP5MC2, ATP6V0B, ATP8A1, ATXN10, ATXN2, B2M, BACE2, BACH1, BACH2, BBS9, BBX, BCL6, BMPR1A, BMPR2, BRF1, BTN3A2, C10orf90, C12orf76, C1orf122, C1orf198, CA2, CACNA2D1, CADM1, CADM2, CALD1, CALN1, CAMK2D, CAMK2N1, CAMKMT, CAMSAP2, CANX, CAPS2, CAST, CBR1, CCDC146, CCDC200, CCDC6, CCNY, CCSER2, CD164, CD22, CD46, CD47, CD63, CD81, CD9, CDC14B, CDC27, CDH19, CDH2, CDH20, CDK17, CDK18, CDK5RAP2, CDK6, CDKAL1, CDKN1C, CECR2, CEP170, CEP97, CERS2, CERS4, CFL1, CGGBP1, CHCHD2, CHCHD3, CHD7, CHD9, CILK1, CIT, CLCN3, CLCN4, CLDND1, CLIC4, CLIP2, CLIP4, CLOCK, CLTA, CLTC, CLU, CMPK2, CNDP1, CNDP2, CNKSR3, CNOT2, CNTN2, COMT, COP1, COPA, COPE, CORO2B, COX5B, COX7A2, CPB1, CPD, CPEB2, CPEB3, CPEB4, CPM, CPNE2, CPPED1, CREBBP, CRTC3, CRYBG3, CSNK1A1, CSRP1, CSTPP1, CTNNA1, CTNND2, CTSL, CTTNBP2, CUTA, CXXC5, CYLD, CYRIB, CYTH1, DAAM2, DAD1, DBI, DDR1, DDX60, DDX60L, DENND11, DENND5A, DHCR24, DHCR7, DHRSX, DHX58, DIS3L2, DISC1, DIXDC1, DLC1, DLG2, DLGAP1, DMD, DNAJA1, DNAJB1, DNAJC1, DNAJC3, DNM3, DOCK1, DOCK3, DOCK4, DOCK5, DPH6, DPP10, DPP6, DPY19L1, DPYD, DPYSL2, DPYSL5, DRC8, DSEL, DST, DTNA, DTNB, DTNBP1, DTX3L, DUSP16, DYNC1H1, DYNC1LI2, DYNLL1, DYRK1A, ECPAS, EDF1, EDIL3, EEA1, EEF1A1, EEF2, EEIG1, EFHD1, EGLN3, EHBP1, EID1, EIF1, EIF2AK2, EIF4G3, ELF1, ELF2, ELL2, ELMO1, ELOVL1, ELOVL5, ELOVL6, EML2, ENAH, ENOSF1, ENPP2, ENPP4, EPB41L1, EPC1, EPHB2, EPN2, EPSTI1, ERAP2, ERBB4, ERBIN, ERC2, ERMN, ETV6, EVA1C, EVL, EXTL3, FA2H, FADS1, FADS2, FAM168A, FAM171A1, FAM171B, FAM193A, FAM193B, FAM20C, FASN, FAU, FAXDC2, FBN1, FBXL7, FBXO7, FDFT1, FDPS, FEZ1, FEZ2, FGF1, FGF14, FGFR2, FIGN, FIS1, FLOT1, FMNL2, FNBP1, FNBP4, FNDC3A, FOLH1, FOS, FOXJ3, FOXK1, FOXN2, FOXN3, FOXO1, FOXP1, FRMD4B, FRMD5, FRY, FSCN1, FSD1L, FTH1, FTL, FUT9, GAB2, GADD45B, GALNT15, GAPDH, GATAD2B, GDAP1, GDI2, GDPD1, GJB1, GJC2, GK5, GLCCI1, GLDN, GLTP, GLUL, GNAO1, GNAQ, GNB1, GNG7, GOLM2, GPBP1, GPHN, GPM6A, GPM6B, GPR155, GPRC5B, GPX4, GREM1, GRHPR, GRID1, GRID2, GSK3B, GSN, GSTK1, GSTO2, GSTP1, GTF2I, GTF2IRD1, GUK1, GXYLT2, H2AC6, H3-3B, HABP4, HAPLN2, HCN2, HDAC4, HECTD4, HEG1, HELZ2, HERC5, HERC6, HINT1, HIP1, HIPK3, HIVEP2, HIVEP3, HLA-A, HLA-B, HLA-C, HLA-E, HLA-F, HMGCS1, HMGN3, HNRNPA2B1, HNRNPDL, HP1BP3, HS3ST4, HS3ST5, HSBP1, HSD17B12, HSD17B4, HSP90AA1, HSP90AB1, HSP90B1, HSPA12A, HSPA1A, HSPA1B, HSPA5, HSPA8, HSPH1, HTRA1, IBTK, IDI1, IFI16, IFI27L2, IFI35, IFI44, IFI44L, IFI6, IFIH1, IFIT1, IFIT2, IFIT3, IFITM3, IGF1R, IGSF8, IL6R, IL6ST, INPP1, INPP4B, INPP5F, INSIG1, INSR, INTS10, INTS6, IRAK2, IRF1, IRF2, IRF7, ISG15, ISG20, ITCH, ITGAV, ITM2B, ITPKB, ITSN2, JAKMIP2, JARID2, JAZF1, JMJD1C, JUND, KANSL1, KAT2B, KAT6A, KAZN, KCNAB1, KCND3, KCNIP4, KCNJ10, KCNK1, KCNMB4, KCNQ5, KCTD3, KCTD8, KDM2A, KDM4C, KIAA1958, KIF13B, KIF1B, KIF2A, KIF5C, KIF6, KIRREL3, KLK6, KMT2C, KPNA3, KPNB1, KTN1, L3MBTL4, LAMP1, LAMP2, LAMTOR4, LANCL1, LAP3, LARGE1, LARP1, LARP6, LCOR, LDLR, LDLRAD3, LDLRAD4, LGALS3BP, LHFPL6, LHPP, LIMCH1, LIMS1, LIPA, LITAF, LMTK1, LNPEP, LPIN1, LPP, LRCH3, LRP2, LRP4, LRRC37A2, LRRC37A3, LRRC8B, LRRTM3, LSS, LTBP1, MACF1, MAG, MAL, MAML2, MAN2A1, MAP1A, MAP1B, MAP2K4, MAP4, MAP4K4, MAP4K5, MAP7, MAP7D1, MAPK10, MAPK8IP1, MAPKBP1, MARK3, MAST2, MAST4, MBNL1, MCPH1, MCUB, MDGA2, MDM4, ME1, MED13L, MEIS1, MEIS2, MEST, MGA, MGAT3, MGAT5, MGST3, MICAL3, MICOS13, MID1IP1, MIDN, MITF, MKLN1, MLLT10, MLLT3, MOBP, MOG, MPC1, MRFAP1, MRTFA, MSI2, MSMO1, MT-CO2, MT-CYB, MT-ND2, MT-ND4, MT2A, MT3, MTCH2, MTDH, MTMR10, MTX2, MVP, MX1, MYL6, MYLK, MYO1E, MYO5A, MYO9A, MYO9B, MYRF, N4BP2L1, N4BP2L2, NAALADL2, NACC2, NALF1, NBEAL1, NCOA1, NCOA2, NCOA3, NECTIN3, NEO1, NF1, NFAT5, NFE2L2, NFIB, NFKB1, NFKBIZ, NIN, NIPA1, NIPAL3, NKAIN1, NKAIN2, NKX6-2, NLGN1, NLRC5, NOS1AP, NPAS3, NPC1, NPEPPS, NR3C1, NRDC, NRG2, NRG3, NSD1, NT5C3A, NTM, NUAK1, NUFIP2, NXPE3, OCIAD1, OGFR, OLIG1, OMG, OSBP2, OST4, OTUD7A, OTUD7B, P4HA1, PACS2, PAK2, PALS1, PAPOLG, PAQR4, PARD3, PARK7, PARP10, PARP12, PARP14, PARP9, PATL2, PAXBP1, PBX3, PCDH17, PCDH9, PCGF5, PCSK6, PDE1A, PDE4D, PDE4DIP, PDS5A, PDZD2, PEBP1, PEX5L, PFKFB3, PFN1, PGAP1, PGRMC1, PHACTR1, PHC2, PHF11, PHF21A, PHIP, PHPT1, PICALM, PIEZO2, PIK3C2B, PIM3, PIR, PKP4, PLAAT4, PLCL1, PLD1, PLD5, PLEKHA1, PLEKHA7, PLEKHB1, PLEKHG1, PLEKHH2, PLP1, PLPP1, PLPPR1, PMP2, PMP22, PNPT1, POU3F3, PPA1, PPFIA2, PPFIBP1, PPIA, PPIB, PPM1K, PPP1R12B, PPP1R14A, PPP1R16B, PPP2R2A, PPP2R2B, PPP3CC, PPP4R2, PPP6R3, PRDM2, PRDX1, PREX1, PRIMA1, PRKAR2A, PRKCA, PRKCE, PRMT2, PROX1, PRRC2B, PRUNE2, PSAP, PSD3, PSMB1, PSMB8, PSMB9, PSMD1, PSMD14, PSME1, PTEN, PTMA, PTN, PTPN13, PTPN9, PTPRA, PTPRD, PTPRE, PTPRJ, PTPRK, QDPR, QKI, RAB10, RAB1A, RAB40B, RAB6A, RAB7A, RABAC1, RABGAP1L, RAC1, RAD51B, RAI14, RALYL, RAPGEF2, RASA1, RASA3, RASGRF1, RASGRF2, RASGRP3, RASSF2, RASSF8, RBCK1, RBFOX1, RBM6, RDX, RECK, REEP3, RELCH, RERE, RETREG1, REV3L, RFX7, RGL1, RICTOR, RIGI, RIMS2, RIN2, RLF, RNASE1, RNF13, RNF130, RNF144A, RNF149, RNF213, RNF216, RNF217, RNH1, ROCK1, RPL13, RPL15, RPL19, RPL29, RPL32, RPL35, RPL41, RPL6, RPL8, RPLP0, RPS15, RPS16, RPS19, RPS2, RPS23, RPS27A, RPS3, RPS6, RPS6KA2, RPS9, RPSA, RRBP1, RSAD2, RTN1, RTN4, RYBP, S100B, S1PR5, SAMD4A, SAMD9, SAR1B, SBF2, SCARB2, SCD, SCFD2, SDHA, SEC14L1, SEC24B, SECISBP2L, SELENOP, SELENOW, SEM1, SEMA3C, SERF2, SERINC5, SERPINB6, SFMBT2, SFT2D2, SGCD, SGIP1, SGK3, SH3BGRL3, SH3BP5, SH3D19, SH3GLB2, SH3KBP1, SH3PXD2A, SHFL, SHISA5, SIK2, SIK3, SIPA1L1, SIPA1L3, SIRT2, SLC12A2, SLC22A23, SLC23A2, SLC25A13, SLC25A6, SLC27A1, SLC31A2, SLC35D2, SLC35F3, SLC38A2, SLC39A11, SLC48A1, SLC4A2, SLC4A8, SLC5A11, SLC6A6, SLC7A14, SLCO3A1, SLMAP, SLTM, SMAD2, SMG1, SMG6, SMIM14, SMURF1, SNAP25, SNCA, SND1, SNRNP70, SNX19, SNX24, SNX9, SOCS3, SON, SORL1, SOS2, SP100, SP110, SPAG9, SPATS2L, SPDYE2, SPG11, SPIDR, SPOCK3, SPP1, SPPL3, SPRED1, SPTBN1, SQLE, SREBF1, SREBF2, SRGAP1, SRGAP2, SRGAP2C, SRGAP3, SRPK2, SRSF2, SS18, SSBP2, ST18, ST3GAL4, ST3GAL5, ST6GALNAC3, STAG1, STARD13, STARD9, STAT1, STAT2, STAT3, STEAP1B, STIM2, STK3, STK39, STMN1, STMN4, STRN, STX12, STX8, STXBP3, SUN2, SUPT3H, SVEP1, SYNDIG1, SYNJ2, SYT1, SYT11, SYT14, SYTL2, TAF1D, TALDO1, TANC1, TANC2, TAOK1, TAP1, TAPBP, TASOR2, TBC1D12, TBC1D19, TBC1D5, TBCA, TBCB, TBL1XR1, TCF12, TCF4, TECR, TESK2, TF, TLE4, TLL2, TMBIM6, TMC7, TMCC3, TMED10, TMEM117, TMEM135, TMEM140, TMEM144, TMEM151A, TMEM59, TMEM65, TMEM87A, TMEM98, TMOD2, TMSB10, TMSB4X, TMTC2, TMTC4, TNIK, TNKS, TNPO1, TOP1, TOX3, TP53TG5, TPST1, TPT1, TRAPPC9, TRIM14, TRIM44, TRIM56, TRIM69, TRIO, TRIP12, TRIR, TRPM7, TRPS1, TSC22D2, TSC22D4, TSPAN5, TTBK2, TTLL11, TTLL5, TTLL9, TTYH1, TUBA1A, TUBA1B, TUBB, TUBB2B, TUBB4A, TULP4, TXNRD1, TYRO3, UBA52, UBA6, UBB, UBE2D3, UBE2E1, UBE2H, UBE2K, UBE2L6, UBE2R2, UBL3, UBR1, UBR2, UBR5, UGT8, UHRF2, UMAD1, UNC5C, UPF3A, USP18, USP24, USP31, USP32, USP33, USP34, UVRAG, VAPA, VGLL4, VIM, VMP1, VPS13C, VPS8, VRK2, VWA1, VXN, WAC, WARS1, WASF1, WASHC4, WDFY2, WDFY3, WHRN, WIPF1, WNK1, WSB1, WWOX, XPO6, YEATS2, YWHAE, YWHAQ, ZBTB20, ZC3HAV1, ZCCHC2, ZCCHC24, ZDHHC14, ZDHHC20, ZDHHC9, ZFAND3, ZFAND6, ZFP36, ZFP36L2, ZFYVE28, ZMYND11, ZNF397, ZNF451, ZNF521, ZNF565, ZNF608, ZNF638, ZNF706, ZNFX1, ZSWIM6
Column: Table_1.xlsx-Table_S4-Unnamed_13
Caption: Committee were followed (Dutta et al., 2019). The detailed sample information is provided in **Supplementary Table 1**  Click here for additional data file

Genes (230): ABTB3, ADGRB1, ADGRG1, AFAP1, AGBL4, AGPAT5, AKAP13, ALDH1A2, ALK, ANKRD12, ANKRD30BL, ANKS1B, APLP2, APOD, APOE, APOL2, APOL6, APP, ARHGEF6, ARL4C, ASH1L, ATP1B3, B2M, B4GALT6, BAALC, BAZ1A, BCAT1, BCR, BEST3, C10orf90, CA8, CADM2, CAMK2D, CCDC200, CCND3, CD63, CD82, CHD9, CHST8, CITED1, CLIC4, CLIP2, CNTN5, COL5A1, CRACDL, DBI, DENND2A, DENND4C, DGKB, DGKG, DLG5, DPYD, DRAXIN, DUSP1, EHBP1, ELL2, ELMO1, EMP1, ETV6, FAM20C, FBLN2, FBXO28, FUS, GADD45A, GADD45B, GALNT7, GALR1, GAP43, GBP1, GBP2, GDAP1, GFPT2, GLDC, GLIS3, GLUL, GNG7, GPC5, GPNMB, GRM8, HERC6, HES5, HIF1A, HIP1, HLA-A, HLA-B, HLA-C, HLA-E, HLA-F, HSP90B1, HSPA5, IER5L, IFI44L, IFI6, IFITM3, IGFBP3, IGSF9B, IL1RAP, IL6ST, ISG15, ITGA8, ITPKC, JAG1, JUNB, KANSL1, KAZN, KCND3, KCNIP1, KCNK12, KIF26B, LGALS3BP, LIMD1, LINC02210-CRHR1, LMO2, MALRD1, MAPT, MARCHF3, MARCKS, MEGF11, MET, MMP16, MOXD1, MT-CO2, MT1E, MT1M, MT1X, MT2A, MT3, MX1, MYRFL, NCOR2, NEK6, NES, NKAIN4, NLGN4X, NLRC5, NPTX2, NRCAM, NSF, NTN4, OGFR, OSBP2, OSMR, OXR1, PARD3, PARP8, PARP9, PCNX2, PDE4B, PEX5L, PFKFB3, PGAP1, PKNOX2, PLD5, PLEKHA2, PLEKHA4, PLPP4, PLSCR1, PLXDC2, PSAP, PTK2, PTPRJ, PTPRT, PTPRZ1, PUM1, RAB3IP, RALYL, RASD1, RBP1, RDH10, RGS16, RGS17, RIMS2, RNF157, RPL35, RPL41, RPS16, RPS8, RUNX1T1, S100A16, S100A6, SASH1, SCD, SCMH1, SEMA3E, SERGEF, SERPINE1, SGCD, SGK1, SHISA9, SLC24A2, SLC2A3, SLC35F4, SMG6, SNED1, SORBS1, SOX4, SPDYE2, SPOCK1, SPP1, SPRED1, STAT1, STK32B, SYTL2, TAOK1, TAP1, TCF12, TEAD1, TIMP1, TIMP3, TMEM176B, TNC, TNFRSF12A, TNKS, TPP2, TPST1, TRIM69, TRIM9, TSHZ2, TUBB2B, UBASH3B, UNC13A, UNC5D, UPF3A, VGF, WARS1, ZEB1, ZFP36, ZFP36L2, ZNG1F, ZNRF3
Column: Table_1.xlsx-Table_S4-Unnamed_17
Caption: Committee were followed (Dutta et al., 2019). The detailed sample information is provided in **Supplementary Table 1**  Click here for additional data file

Paper: PMC9247150 (part 1 of 4)
